Paper: PMC12708856
Source: Rummagene, which extracts columns of genes from supplementary tables. Genes are given as human symbols even where the study used another organism, and not in the table's order.

Column: 41386_2025_2227_MOESM1_ESM.docx-0-Reagent
Genes (7): MBP, SLC17A7, GFAP, SLC17A6, AIF1, SLC32A1, CNR1
